Paper: PMC7610382 (part 2 of 2)
Source: Rummagene, which extracts columns of genes from supplementary tables. Genes are given as human symbols even where the study used another organism, and not in the table's order.

Column: EMS118433-supplement-Supplementary_Tables_1_13.xlsx-Supplementary_Table_9-Supplementary_Table_9_Summary_of_TAD-to-gene_expression_correlation_screen
Caption: observed pervasively in all studied cell lines (Fig. 1b-d, Extended Data Fig. 2d-g and **Supplementary Table 1**)
Genes (363): C19orf81, ZNF736, TRPM2, FASN, SERP2, C11orf68, ADSS2, ANAPC11, NTHL1, ATP5MC1, ZC3H3, CLBA1, FBXO33, TRAF2, KCTD17, ZNF358, SFSWAP, DGKE, NPTXR, CDC42BPB, PSMB3, C5orf24, TMEM214, MATN2, LSM7, NAPRT, LAMA3, S100A5, MR1, ALX1, ZNF816, CXCL2, S100A4, KCNK6, P4HB, SPIB, ITGB1, TMEM109, HOOK2, COX6A1, FTCD, GTF3A, PIP4P1, NHERF2, RAB8A, HYI, OPLAH, BPIFA3, TMUB1, GPR137C, ING4, PON1, BDKRB1, GLB1, MT2A, RCAN2, AKR1B15, RABL6, KCNH3, LMF2, CRIP2, ERLN, NPDC1, NELFB, RFNG, TDP2, KCNK3, NDOR1, IDH3G, EPHB4, SLC30A3, UTY, DCXR, EXOC4, SURF4, AKR1C4, MT1X, SLC27A5, LTBP2, GSDMD, PRAF2, KRT81, MRPL58, HCN2, PMEL, C21orf58, RAB30, BRINP3, TIGD5, NRP1, S100A6, PAXX, STK25, A2M, KRTAP4-12, GSTP1, PLEKHM3, TCHHL1, SPTBN4, KCTD2, TDRD6, MASTL, NHERF1, OR6V1, CYC1, RNF43, ASPSCR1, AHDC1, GPS1, UBXN1, ZC2HC1A, NUDT16, ALKBH6, AGBL5, SSB, ZFP14, ARRDC2, HBE1, MT1F, ANKRD29, HPD, APEX1, USP9Y, AIP, ASPHD1, GJD3, RNH1, FGA, PERP, GRIK2, ZBTB7A, FAM3A, TES, HPCA, PNPLA7, PLAUR, KRT7, SPATA6L, MARK4, MROH6, LRRC26, GATA3, EMC2, LSP1, GFUS, DDX3Y, ITLN1, TMEM205, AGPS, DDX23, ULK1, ARSA, MT1E, BTG4, ZNF875, EEF1A2, ELOC, TMEM147, AHR, IFITM2, LAPTM4B, YIF1B, ABCC3, KRT15, TAF8, EDF1, RNF126, F10, TMEM238, PGAP3, HNF1A, AKR1C2, PZP, FGD6, FAM219A, MT1A, TSC2, FPGS, ANKRD52, LRRC45, SPINT2, GTF2H1, SIGIRR, NT5C, C19orf33, S100A2, DENND4A, SBNO2, FBRSL1, ZNF850, ELOVL1, STPG4, KCNS1, PCDHA5, COL6A1, KRT80, UBE2K, CAV1, FBXL18, FOXD4L6, TUBG2, PLPPR2, PHLDB3, SSH3, MCRS1, PGBDF, NUDT14, PALM, CCDC126, FGG, PACS2, ABCA2, PHF1, LMF1, TUBAL3, MINDY2, TMEM70, DPP7, PIGH, LRRC57, PMPCA, MAN1B1, CLU, FASTK, ZNF658, LY75, FGB, OTUB1, NIBAN2, RPS6KB2, SAPCD2, SSH1, SPPL3, SCARA3, TMEM120A, PLD3, RHPN1, GPR85, STX4, KCNN4, BPIFB1, CERCAM, STAT5A, FBXW5, MPZ, OR51B4, GUCY1B1, SLC39A13, UCKL1, GSK3A, PKIG, RNF31, SPMIP9, PDIA4, KXD1, CCDC171, IGFL1, BCDIN3D, LNPEP, ITPKC, PITHD1, CORO1B, TINF2, POLD4, IFITM3, SAAL1, TRAPPC5, CNGA1, DARS2, PSD2, URGCP-MRPS24, CRAMP1, FGL1, HEBP2, PSME1, ACSS1, JAG2, PPP1R14A, PCED1B, PHPT1, DACH1, GDI1, NKX2-8, SLC7A2, C1S, RBM42, FOSL1, PYCR1, CAPG, SHARPIN, PPME1, PRKD3, S100A3, ANXA6, MMP24, BSCL2, VAMP8, IFITM1, AKR1C3, TUT1, ADCK1, CGREF1, MT1B, DUS1L, AKR1C1, PPP2R3C, UNKL, BPIFA2, NPC1, USP35, GPAA1, PC, TUBB4B, UCP2, FUT5, DNAJC5, GSG1, KRT86, MYO15B, GRINA, STXBP2, TNNI2, AKT1, SSNA1, CDKN2B, CPNE4, STX5, COA1, POLRMT, MPZL1, PDE6A, RAB3A, SLC16A5, AP2A1, MBNL3, CDK2AP2, TM4SF18, ZNG1E, LLGL2, RPP21, BEX2, HS3ST6, S100A14, FMNL1, SNF8, CRIP1, BPIFB4, SNAPC1, SLC5A6, PYCR3, MAF1, SIRT6, CROCC, TAPBPL, SMPD1, RASSF7, GBP1, HID1, AGER, ENDOG, MUC20, ABCF2, HSPBP1

Column: EMS118433-supplement-Supplementary_Tables_1_13.xlsx-Supplementary_Table_13-Unnamed_2
Caption: observed pervasively in all studied cell lines (Fig. 1b-d, Extended Data Fig. 2d-g and **Supplementary Table 1**)
Genes (1855): TRPM3, MAGEC3, SLC25A28, OTOF, SFXN2, CTNS, CITED2, TNK2, TAS2R1, TMEM182, NNMT, NKPD1, NPBWR1, TMEM59, GLI2, SLC16A14, PLXNA1, COL1A2, PURA, STXBP2, RORC, CYP46A1, ADTRP, GNMT, ACTRT1, SULT2B1, SLCO4C1, OR13C8, SLC35D3, MAGI1, SH3BP5, EBF3, PLEKHO1, KIF2B, TRPM8, HLA-B, GRAMD1A, PCDHA1, LRRN4, PARD6B, ZBTB43, COQ5, ZHX2, ZNF16, SHROOM1, PFKM, RSL1D1, ISL2, LAMA1, LAMC1, RTN4RL1, DNAH5, PIEZO2, TLR10, BCL2L15, OPA3, FCRL1, HDHD5, UNC5D, ZNF532, CDK18, SRL, SIPA1L2, SRRM2, ACAD8, TMEM117, AJUBA, KRTAP4-9, AP5B1, NKX6-2, FSHB, MITD1, DEAF1, PGRMC2, AIFM3, ACAA1, PLBD2, SCML4, WRN, TPSG1, SHPK, TMPRSS7, BAK1, ATP6V0C, ZFP3, RNF14, FYB1, OR13C9, TBX1, EYA4, ZIC4, TMEM144, FAT2, KIFC2, CASZ1, MCM6, NPHP1, CPD, USE1, PLCH1, DRC12, FXYD5, SUN1, NSD2, FREM2, ABCF1, PXN, DEF6, PPP6R3, CNGA1, LIG1, FKBP4, SNX25, SVOPL, PAPOLA, LATS2, CD101, PCDHGA10, SMURF2, RANBP10, ST7L, NACC1, KRT7, EBF2, ITPR1, SIRT2, CCDC171, TIMELESS, OSM, JAKMIP2, PPFIA2, GAPVD1, PANX2, NUP205, CAMK2A, ZNF831, URAD, CD109, LPIN3, PDZD4, SEMA4G, FAT3, PFAS, POM121C, ZNF304, SART3, PDE4A, CCDC57, ADAM19, ADH1B, LRP2, PDE1A, SLC2A9, PLK4, PJA1, SH3PXD2B, ICAM1, UNC50, DHX16, GGH, SELPLG, KCNG1, TGFBRAP1, ISLR2, EPG5, BCL6B, GDF7, CFAP69, LCA5, STRN4, PCSK4, TBC1D2, CARD10, ADAMTS7, FAM9C, TTN, MAPKAPK5, EPB42, NID1, C4orf17, SLC9B1, FCN3, DIS3L2, SDC1, C1QL1, SLCO1B1, ZNF551, TSHZ2, ADAMTS16, FBH1, SYS1, UBE2K, LRRC4B, XIRP2, EEA1, PRKAR1A, PLTP, TRIM39, CCDC27, SUPT6H, HECTD1, KCNA4, SMG8, RGPD3, JAG2, MIGA2, ITGA6, IDUA, S1PR3, KIFC1, NOTCH3, PANK1, CNTNAP3B, SERINC5, SLC52A1, DNAJC7, FASTK, BTBD7, LAMA2, TMEM266, CCDC185, ZMYND8, ATG2B, ZNF835, ASTN2, ZBTB46, ANKRD12, NKD1, GNAO1, UBA2, ITLN1, TDRD10, FOXA1, SMC3, NEFM, EVI5L, CCT3, USP5, SPTBN2, BRAT1, NAGLU, SLC25A2, UNC79, TSC2, HPS1, ZNF286A, TRPC6, PIWIL1, MLLT3, FHIP1B, LOXHD1, SLITRK3, IGFL3, MTMR4, GLRA3, OR52W1, CACNA2D2, EXO1, SRM, EML6, COL5A3, CUL9, SFTPA1, TMCC1, CETP, WASHC4, DHFR2, SKOR2, PCDHGB4, OGDHL, LDHD, ZNF138, PYCARD, CHST8, SCN10A, KCTD10, CBX6, OR5K3, SLC22A15, ZMYND19, TTC28, NEB, MFGE8, MFN2, P3H4, EXOC6B, KHNYN, SYNJ2, KRT34, VAX1, ZNF28, SIPA1L1, PARP11, TEX26, APCDD1L, USH2A, PHC2, HSD11B1, NCOR2, SYTL2, UBFD1, RELB, APLF, GPR132, DEPDC1, USP2, TRIO, LTBP1, THRB, FAM151A, GPRIN1, KCND2, CRB2, MANBA, ZNF671, CEP120, JSRP1, TMBIM6, MUC5B, PTCD1, CHPF, R3HDM1, FGF21, SRGAP1, TECRL, LRFN5, ACSL6, PCDHB5, CNTLN, PHACTR1, MN1, GTF3C2, AP4B1, ZDHHC14, LYZL1, ZNF33B, IFI35, DYRK4, VPS13A, SMAD6, ARHGAP27, USP34, TMED3, CHD7, VIRMA, PCDHGA2, THAP5, STIP1, MADD, NFATC1, ZNF354B, CATIP, RGS18, CCKBR, FCGR3A, TCEAL6, MTCL2, ASB2, CNOT9, KCNH7, CD8A, DEFB114, OTOG, TG, NBPF3, DMXL2, AGBL2, PTPRT, ZFHX4, FSTL5, MAGEC1, LSMEM2, DCBLD1, FAM78B, CCR2, ARHGEF40, DCLRE1A, MMP9, BTBD16, ITGAM, VARS1, PCDHGA8, KIF22, SP8, HLA-DRB1, TAS2R13, ADGRL2, SCN4A, CD2AP, ANKRD44, ACSL5, GMPPA, ZNF716, NTAN1, PROM2, TSPOAP1, HOXB3, PPAN, MS4A6A, LRMDA, PRKACB, ERVFRD-1, ZNF43, NR3C2, TMPO, CABLES1, RRP9, CEP128, CD200, LRTM3, KATNB1, BRD8, C6orf136, ZBTB5, NOL8, CCNE2, SLC43A3, RIN3, RBM28, NDUFS2, EPM2AIP1, LYPLA2, TTLL11, TVP23C, UBQLNL, MAMDC4, DNAH9, ARHGAP15, MXRA7, GRHL2, HRC, TCFL5, ETS1, COTL1, C2orf69, DNMBP, UCHL1, BSN, SLC6A19, RESF1, TMEM201, FIRRM, MAP3K21, MAP3K6, MCFD2, C1orf159, SLC13A3, ZNF674, SLC47A2, TRIP11, PTPN3, LHFPL2, ABCA7, ADRA2B, HCAR1, PTCH2, KCNH6, ZNF496, NXPE1, ANO9, ADGRG1, GATAD2A, IQCF3, SNUPN, FCGBP, MATN2, MECP2, FZD5, FRAS1, ZBTB4, GPR153, CFAP43, OPLAH, TM9SF4, GDF1, SMAD7, ARMH4, PSD2, SMARCA2, SLC4A3, ZNF354C, GRAMD1B, NLRP8, PCMTD1, XKR7, MEF2B, MYBPC1, PCDHGA1, POLI, MIB2, BLTP1, THAP9, SPTBN1, DLG2, LRRC10, DACH1, FSBP, KIF26B, SYNE1, SOD2, TPRN, USP24, OR2W1, ZNF189, TMEM150A, TCF20, PODXL2, SEZ6, PLEKHA8, TMX2, MPPED2, PARD6G, TUBB1, RHD, EEPD1, SPTA1, DTNA, GPD1, BTBD6, CHAC2, COL6A5, SORCS1, AKT3, DDX53, DPY19L2, SSX2IP, DOK6, SCNN1A, MAGIX, ADARB2, EPHX1, PDXP, RUBCNL, VILL, AGMO, OR5M3, SOWAHC, MUC22, CKAP2L, VPS41, TK2, PNLIPRP2, PSD3, THOC3, CLEC11A, CYP4A22, PHF20L1, PRPS1L1, RPS6KA6, MED23, PGC, C10orf71, ITGA9, CAPN15, PPM1D, GON4L, CBR1, ZFAT, HSPG2, EPB41L3, GLB1L2, MTF2, OBSL1, ZP2, ABCA8, KRTAP5-5, SLC16A2, SETX, AHCTF1, HOXA4, TMEM176A, OR9I1, MACC1, SLC27A1, FSCN3, STAB2, KLHL4, SORL1, JADE1, SLC9A9, ANKDD1A, GPR137, GABRG2, NOX1, POMT1, UNC13C, C1QTNF4, IL17RE, BRSK2, SLC7A8, RFXAP, ERN1, ENC1, BOD1L2, MYO18A, PDCD10, TC2N, GRM8, ELL2, SPHKAP, GSN, GBE1, NETO2, PKP3, PRUNE2, RPL3, SERPINF2, NIPBL, PNPLA6, PLCL1, TEK, FEV, CRTAC1, CD93, IZUMO3, METTL13, CIP2A, IL7R, ESPL1, MAGI2, TTC23, ZNF878, GANAB, DSCAML1, MUC20, CEP290, ARGLU1, TRIM5, SACS, KREMEN1, PGP, DCP1A, STYK1, CTSS, NEU2, OSCAR, SLC34A2, SLC8A3, AFP, EEF1A2, ZXDC, IKZF3, COA7, PTPRZ1, R3HCC1L, RSPH14, ATP12A, SYT6, OR2T1, KDM1B, MUC19, ITGA11, SRP19, SNX20, RPS6KA1, INO80, KLHL21, ZFP28, USP6NL, GUCY2C, COL17A1, BRPF3, MAPKAP1, BAIAP2L1, CFH, GABRA1, DDX49, TSACC, DNAH14, CRYBG2, SBNO2, KMT2D, CCDC121, PTPRA, TMEM63C, INTS4, NCR1, KIFC3, TNFRSF12A, LRTM1, MYNN, RAI1, SLC12A5, USP42, VPS33A, ASIC3, RNFT2, AMPH, OSBPL5, IGLON5, RCOR3, ULK2, SLC35G2, BEST1, C1QTNF3, SCN11A, KANK1, CRIP2, MRPL38, SSTR3, RTTN, CLEC16A, DAPK1, FREM3, DENND1A, PTPN23, PEMT, ZNF470, PFKL, PCDHGC5, ZNF442, SPATA6, STXBP5, ABTB3, GPRIN3, CACNA2D3, WNT2, SOX17, SYT4, KCNN3, PLK1, PKD2, PCDHGC4, CLDN20, ADCK1, HAL, LRRC30, CHST13, DNMT1, RASAL1, CHMP1B, SMG7, TECPR2, EPHB6, NWD1, CSNK1G1, MAST1, SHANK1, AGBL1, PNLDC1, SYDE1, RSRC1, GRID2, SNED1, THOP1, CLPTM1L, CENPP, ARMC10, AQP9, ARHGAP20, COL5A1, AVIL, ASCL5, PDE5A, RP1L1, ABCA9, AKAP19, CYP2C19, RIN2, SCARA3, KCNA2, UBE3D, SFI1, POLR2A, SP7, OTUB1, OLFML3, AAR2, ODAD2, TET2, DDX46, RPA1, EPHB4, TENM2, SEC14L5, SCAMP3, HSPA14, ATOSB, SLC1A6, NDUFV1, PCDHB7, TIMM10B, DGKB, LTBP3, ZFYVE9, SPINK5, OR52E4, RMDN2, METTL2B, RTN4RL2, ARHGAP12, TOX2, ILDR2, FBXO28, GLI4, ZNF44, RABGAP1, ADCY5, SCG3, RNF217, NRBP2, ZNF10, TTC21A, USP48, TRA2A, CXCL12, RXFP3, IQCB1, KLF7, FAM163B, COL16A1, ANO5, STRA6, DLD, GRK1, GAB2, MFSD6L, PLEKHG5, ZSWIM6, ZNF570, TDRD6, KDM4C, XYLT2, RALGAPB, GOLGB1, USP35, MMP11, CYP1A2, RBFOX3, VEGFC, DBX2, ALPK3, OR51T1, CCSER2, ZNFX1, ELF2, WDR37, CFAP54, PLEKHG4B, KCNB1, COG5, NUTM1, SCFD2, FER1L6, MAJIN, OR6K2, SHPRH, MRPS7, GRSF1, C19orf25, PIK3CB, RPL24, KIF6, LNP1, PRKN, MFAP3L, TBCEL, SLC7A4, C1QL3, FANCA, LAMA5, HRH1, PALM2AKAP2, ATXN7, NEURL1, FAM43B, PDE6B, PCNX2, MDN1, LRP8, PXDC1, OR2C1, SECISBP2, LGR6, ATP6V0E2, ZNF638, ARSK, SEC24B, TENT4A, ATP2C1, HGS, KLHL40, PTPRB, IPO4, ACAT1, DLK2, MED12L, AHNAK, MAPK8IP3, ZNF541, GRM4, UBALD2, MECR, TBC1D3F, ZNF621, AADACL4, SPEN, DNAJC25, ATM, ATP2A2, ATP4A, MYO3A, LMTK3, TUSC1, CDNF, HS2ST1, GLP1R, CCDC191, RTKN2, P2RX3, NLRX1, SSTR4, AK9, DDX54, INTS11, LRRD1, GRIK2, NFIX, TPO, DNAH7, BTNL9, ARRDC5, NR2C1, GRIP2, PTCH1, GRK7, SCYL1, SFMBT2, SAMD15, FUT4, CCDC88C, GATA4, ARHGEF26, FBXO34, NALCN, AMACR, KLHL27, TMEM127, PER2, MGAT1, MAGI3, TAF15, CNTN3, PRKCB, ERP27, PRR18, OSBPL3, EPDR1, GRM7, CREB3L3, LZTR1, LPAR2, CIZ1, MMP1, UBE2O, SEMA4C, PNPLA7, PARD3B, CWF19L2, SOX21, CD248, RNF111, PDZK1, POF1B, ANKRD13C, OR3A1, DPP10, FGD4, CHD4, REEP1, CCDC178, DPEP2, AMER2, PTF1A, NCOR1, NR3C1, PRMT1, NBEA, LTBP4, UNC45A, OR5B17, AQR, CAMTA2, GRM5, KRT16, DROSHA, G0S2, LRRC47, GAS2L1, PRR22, PRR19, MUC2, VMP1, PRICKLE2, KLHL26, COBL, L3MBTL3, RGS7, CLEC17A, PRMT2IP, ZNF141, KIF17, RPS6KA2, LHX9, FBXL20, CLEC4C, CTSL, KLK10, KRTAP6-2, PYROXD1, KRT73, KLHL9, SPTB, SIX3, ZFHX3, NRM, PAPPA, SPIDR, RASGRP3, RGSL1, MEGF11, NPAS4, ZNF587, MPHOSPH9, FIGN, PCDHA8, TIAM2, ATG4D, TNFRSF10A, PRRT2, SLC15A1, MARS2, ARHGEF10L, ELP4, SREBF2, IDO2, BZW2, PARP14, MYCL, PTHLH, RYR2, RBM20, LIPN, EXOC4, DOCK9, PCDHA9, KIAA0319, WHRN, TRPC3, PRMT2, MRGPRX2, OCIAD1, BCL3, LDAH, PHOX2A, TIGD2, TNS1, ARAP2, EIF2AK4, MYH4, TAS1R1, CENPF, SHF, SELP, SLC28A1, SIX4, ZNF85, TRIM62, ANKRD18A, PCDHGB7, MOXD1, MMRN1, TPP2, FZD4, PLXDC2, MAGOHB, ADCY9, SHCBP1L, PMVK, GYS1, SPTLC1, BMPR2, KIF7, KLF11, LAMA4, COQ8A, ENOPH1, AMPD1, CCNB2, TBX22, MUC1, CARMIL1, STRAP, PTPN7, JAK3, ZNF142, SSTR1, SYNPO2, KCNA5, CCDC40, VPS52, PTGER3, IFT27, PPP1R7, OR6P1, ARMC5, PTGS2, ASTL, SEC31B, KIDINS220, IGFBP3, RTN1, CC2D2A, GPLD1, PLAC8, RNF11, BRAP, OXR1, FMN2, SLC2A6, PTPRO, IRF6, FAM169A, SKOR1, OR10A3, PDE8A, ARHGEF28, RUFY3, CFI, ADAMTS9, COL6A2, SOCS6, XPO4, FXN, SIGIRR, CHCHD3, ZPLD1, TRAPPC9, GDAP2, MEN1, FIBCD1, TSN, CHST5, CPAMD8, ATG16L1, ASXL3, TLL1, NUDT18, ARPC5L, SCRT2, ANGEL1, CBY3, ZNF397, TMEM126B, UBOX5, CTDP1, NOS3, DCDC1, C5orf15, ACHE, DLG5, NEURL1B, CSMD1, ENKD1, GRIP1, DPF3, DDIAS, LIPF, ZNF668, ZNF480, TARM1, FBN3, CD1A, WDR36, DST, CAMK1G, CRYGC, SH2B1, ADAM15, GPAT2, POTED, CHST3, RIPK4, APOL2, KHDC4, TNS4, APOB, EIF4ENIF1, MBD3, CCDC85A, SI, IRGQ, SH3BP1, GCN1, BCAS2, TOGARAM2, RNMT, PMPCB, YIF1B, ANKRD28, SLC60A2, PIEZO1, LRRC66, IL33R, GRHL3, HMBS, NRP2, EXTL2, BAG1, TRAPPC6A, PCDHA7, ZNF860, FBN2, DLG4, TNXB, ACAD11, CAV1, LCE4A, EPB41L2, IKZF2, NBEAL2, FN1, IL17D, PAQR9, SRPK2, COL19A1, GGN, RADIL, GPR87, EPB41L5, CFAP46, ZIM2, OVCH2, KREMEN2, MAP7, ARHGAP4, ERN2, TSPYL6, ZKSCAN1, MEF2C, P2RY1, ALMS1, OTP, HHLA2, TUBB2B, HNRNPU, PDIA4, FLOT2, RAF1, NHSL3, ACSM3, CEP192, ATP10D, UNC119, ZNF611, MAPK8IP2, WDR20, LAMTOR2, ABCB1, CSMD2, EIF4G3, DNAH6, CDK2, WEE2, TRPM6, EFHC1, CXCL14, ADCK2, MORC1, SDK1, PCSK6, HDAC10, WIPF1, STAB1, SIK1, CPSF1, KMT5C, BUD13, HSD17B13, KLKB1, IFRD2, WNT9B, PCNX1, SLCO1C1, FAM135A, CCDC97, PHF3, DAPK2, ZC3H8, GLDN, LRRC19, CLDND2, NLRP7, CR2, WNT4, PAEP, TFDP2, LENG8, CTTNBP2NL, NF1, DPEP3, SPEG, NHS, HIVEP1, ZNF26, CYP1B1, PHF21A, CDKL1, FAM222A, SPATA13, ADCY3, KRT6A, CHIT1, TJP1, BRINP1, ANAPC11, SLC19A1, CACNA1B, MDH1B, CELA3A, CCDC78, CARMIL3, GOLGA2, TSC22D1, SULF2, SYNE2, FAM13B, ARHGEF7, BRD10, SLC1A7, WDFY4, ZDHHC8, VWA8, PABPC1L2B, RAP1GAP, SAMD12, SLC5A12, CDH24, PDLIM2, MECOM, SPTBN5, PEX5L, HDGFL2, TASOR2, IGFN1, ZNF766, KATNAL2, PSME4, VCAN, GSE1, TCAIM, OBSCN, TTC12, OR9K2, FAM149A, SRRT, PP2D1, INHBB, INF2, PCDHA2, ZC3H3, ZBTB16, PIM1, RGL2, POLR3E, RPL9, OPCML, UMPS, MRGPRX3, ZNF518A, TBC1D15, ANKRD24, SLC26A4, MTMR9, ALS2CL, GAA, SHC2, ANKK1, GAK, TH, DCAF12, PROSER2, SLC67A2, ZNF212, MUC16, FRS3, ATXN1, FKBP1A, ZNF451, COL4A2, JDP2, EMP3, SORCS3, ZNF791, OR52N5, SIPA1, CNKSR3, TMEM204, FGD6, HSD3B1, ACBD6, NRDC, LCE3E, CHST1, PER3, WWP2, RNF25, OR51G2, RXYLT1, POGZ, SYNPO, DMD, ZNF585A, C12orf57, POFUT3, ARHGEF11, PTTG2, ANKRD13A, LAMP3, SLC38A11, CA6, ARHGAP33, CCDC88B, ZNF197, NEK10, ATR, ASB17, PKNOX1, OR14J1, SH3RF2, EN1, OTOP3, INSYN2B, BNIPL, CMYA5, GALNT17, SPATA31C2, CYB5R2, ACSM2A, HOXD8, ACSM4, CREBBP, SCAF8, C22orf31, GABRG3, SLIT1, LDHAL6A, EPB41L4A, E4F1, ATG16L2, ASIC4, KAT6B, TMEM278, KIAA1217, NISCH, STAT5B, TTBK2, OTUD6A, ZMYND11, CCT6B, MTHFR, WNK2, MRPS33, F5, SIRT1, COPB1, XYLT1, TSC22D2, KNDC1, SCLT1, DOK1, GRK5, DHX8, APC, CACNA1A, VAV1, IQGAP2, ZNF257, ACTR1B, FDXACB1, SYTL1, HELB, AOC3, WNT3A, CIMAP2, TIAL1, FANK1, ZNF658, RSF1, ANK3, PRKAG1, LRP2BP, MBD5, PLEKHG2, ANGPTL8, PPOX, SLC30A7, CCDC88A, ANK2, HUNK, KCNH8, MED24, PTPRF, C5orf47, DCTN2, CTSK, PHF2, RAPGEF1, PKN2, GRM3, SAT1, ARRDC4, TMEM131, ABRA, PTPRD, GTF2IRD1, DHODH, DEPDC7, C11orf87, KIAA0408, DOP1A, LPCAT2, EGLN1, CAMTA1, IRX2, GLB1L, FREM1, AATF, OR5D18, DDX39A, SUGP1, DOCK4, ART3, FUT9, PPFIA3, PITX2, HEATR5A, NAAA, ADAMTS6, AMIGO2, MTRF1, ABCA13, GON7, CNIH4, PDZD2, WBP11, UNKL, ACTR2, GATA6, ERICH3, PPM1K, SZT2, CACNA1C, MYO7B, AGL, ZNF446, CDH22, CENPE, SETBP1, LYPD3, ECSIT, GABRB1, CST9L, FRMPD1, PTCD2, EMCN, PPP1R16B, FAT1, KIF2A, ZNF664, ZNF514, VPS51, HOXC10, ZNF441, TNFRSF10C, BATF2, PSMA8, HAGH, FBXW7, FCHO1, TP73, KRT76, PLCL2, ZNF230, OVCH1, RAPGEF2, SEC24C, ARMCX4, NCAPD3, SLC35F2, MLST8, LRP1B, CYLD, TMC6, PTPN6, MME, KCNC3, ESYT2, FERRY3, ZC3H4, ICAM5, CMTR2, SLC6A7, ARFGEF2, PHF19, ELP1, FBXL16, BCAR1, ANKRD27, MTCL1, AHNAK2, RNF44, PKD1L1, LSM14B, ABCA2, RYR1, HTR7, CLN3, GABRA6, UNC80, PCDHGA5, NEURL3, AARS1, SLC39A14, MUC4, FBXL4, UBR4, ZNF732, ZNF528, GANC, SPRY4, RP1, DENND1C, DHX15, TULP2, GCNT2, TAF5, PRKD2, TMEM109, NPFFR1, KDM5C, PTX3, GAREM1, ITGA4, ZFPM1, NMNAT1, NCKAP5L, SMIM43, CARS2, ANTXR2, TNNI3K, ZFAND3, MAP6, ZNF628, ZZZ3, ATAD3A, LRP5, CDRT15, HRNR, CTNNAL1, KIF25, CBFA2T3, SOS2, UACA, RAPGEF3, DARS2, SPDEF, LAMP2, CDC5L, NOTCH2, WDR12, TCP11L2, POLE, LCT, ASB12, LEUTX, PCNT, STK3, DTYMK, PRDM1, HCN1, CMTR1, TM2D2, RGMA, SYPL1, SNAPC4, OR52B2, SYCP3, INPP5J, LRP4, ATP1A2, PTPRG, MRC2, ACACA, C2CD2, GPATCH4, BICC1, NLRC5, RMDN1, RPS12, ZNF234, DPP7, PLPP4, KRTAP4-11, KIF14, ZNF83, TOLLIP, ABHD5, SRSF6, ZNF473, FAM171A1, COX7A2L, PCDHB3, VWA5B1, TAS2R39, CLGN, SERTAD4, MRGPRF, FRA10AC1, OSBPL1A, GPR88, RRP12, REC8, GARNL3, CARM1, ZGPAT, CLDN6, PKHD1, TTLL4, ABLIM2, ADAMTS5, EHBP1L1, ALS2, IQCE, BAZ2B, KDM4B, TMEM52, TRAPPC1, ARHGAP1, MYO3B, BRD3, NSG2, TUT7, USP15, SLC35A5, SP110, MED1, TIAM1, HERC2, GBX2, OR52E2, SLC15A2, HIPK3, AKAP8L, CCDC169, FAM222B, RAPGEF5, CD207, COPA, GOLGA6B, TSSK1B, NUP153, MEF2A, LY9, MYH9, GOPC, GC, ICE1, KCNS3, LMTK2, NPAT, SNX19, IQGAP3, BPIFA1, PTPRC, TGM3, KCNC4, IFFO1, EXTL3, GJA4, CFAP65, SAG, C12orf56, SDK2, SLC12A9, C6orf58, N4BP3, LGALS1, NAT10, CLIC5, DCHS1, CFAP36, NTRK2, HAS3, DNM3, ETV3L, GABRB3, PLCH2, SERPINA5, PAPSS2, ZNF546, GPN3, CCDC81, WNT5B, PACS1, KRTAP9-6, DGCR8, IZUMO4, CTNNBL1, LONRF2, DOK7, GMEB2, SPPL2B, AFF3, LRRC4, TYK2, ZIC2, EPS8L3, PSMA1, CDH4, SFXN3, TMEM125, PRMT5, DNMT3L, CREB3L1, NETO1, PDCL, FAM107B, PALLD, FKBP8, CHD2, ARHGEF1, PSMD6, ARL11, FBXO42, PPM1A, MRAP2, EPB41, HECTD4, LRP1, ARHGEF4, SLC36A4, SMTNL1, HLA-F, SAP30BP, SSRP1, SPNS2, ZBTB20, TASP1, KLHL14, CYB5R5, REV3L, GFOD2, BEGAIN, TELO2
